Paper: PMC12325586
Source: Rummagene, which extracts columns of genes from supplementary tables. Genes are given as human symbols even where the study used another organism, and not in the table's order.

Column: 41467_2025_62295_MOESM9_ESM.xlsx-Fig3b-Unnamed_0
Genes (1363): E2F8 TMEM37 SESN2 GRIN2C ERBB3 SLC4A8 SMIM30 CCL3 RGL3 DGUOK DNAH6 SLC25A33 DCDC2 TRIM55 C17orf67 SLC25A15 ACAP3 ARRDC3 CRYBG1 H2AC12 EGR2 FANK1 DCTPP1 TNFAIP3 RAPGEF4 VXN PRR3 HEYL VLDLR ANKRD63 FAM149B1 BPNT2 BNIP3L CXCR4 LYSMD1 IL4I1 MYO1D TMPO IGFBP4 MYOM1 DEPTOR GPNMB SLC9C1 CHORDC1 PRIMA1 CCND2 VEPH1 DNAJB9 TSC22D3 FAS BATF2 TAS2R31 SPAG4 CYB561D2 SHISAL1 QPCT GRAMD1B TYRP1 GAL ANKRD36C VEGFA RAB3IP CFAP69 PCK2 C2orf72 DHRS7B TBC1D3C ARL6IP6 ZNF880 RPP25 PIGW RABEP2 LCN12 MCHR1 N4BP2L1 KCTD6 IL6 TACO1 SPIB KLHL24 CAMK2B CNTNAP1 INAFM2 DBNDD2 SAC3D1 TAMALIN NR6A1 POU5F1B PMEPA1 CRELD2 BTBD8 TUBGCP4 MMD ZNF516 PDK1 NPTX1 MST1 TMEM178A ADGRF4 ARHGEF40 ADD2 AMH CXCL10 B3GNT5 KEAP1 MORN3 RCC1 LEMD1 PATL2 EFCAB8 LOC107985915 PDK3 ARHGAP31 SH3BGRL MUC1 SP140 CTCF DNAH10 CDKN1A WNT2B LTBP1 ANXA9 POLR2C ZNF470 GALNT4 CCN1 NECAP2 ZNF319 CD7 FAM222A XPC RRM2 ERLIN1 ALDOC IL23A ZNF383 CLYBL PCMTD1 IRAK1BP1 HLX CLIC4 FGF21 GLUL LZTS1 MANEAL GOLGA7B UPK1A NEURL1B PHOSPHO1 SLC35B2 TSSK3 SRSF8 CD14 KCNH3 GALNT18 TXNDC5 MCU LOC112268458 CTH C1S SYNJ2 XDH CCDC191 KHK CENPN TRMT6 DYNLL1 CDH3 TRAF1 B4GALNT1 UPB1 FARSB ARHGAP33 GLDC ADAMTS4 FDX1 MYH15 CLEC18B ROBO3 DNAH7 C2CD4C CHRNA5 ZFTA AKAP17A IL11 JADE2 FRMPD1 EGR1 PLCB3 RUNX2 CCDC170 CLCF1 CTSZ CDKN2C CHADL OTUD7A JMJD1C ATP6V0D2 PCDH18 JAM2 OSCP1 SERPINB5 ADAM19 HECA LOC102723996 CEBPD NME2 HDAC5 ZNF503 MSRB3 BTG1 ZNF610 MAPK6 NKAIN1 SLAIN1 ELAVL2 GOLGA8O SKAP1 IGFLR1 ITGA2 GPC1 TMEM140 MAFF YPEL3 SPTB YPEL2 AKAP6 SP6 N4BP3 TIMM23 DNAJC9 LMTK1 PLCE1 ARL8B PPP4R1 BAMBI TNFSF4 TUBA8 B4GALT1 FHIP1A MYCBPAP TMEM74B NAV3 VKORC1L1 UBE2D2 SRSF6 DNAJA1 ASNS PPIF BLACAT1 BAG5 ROBO4 SAXO4 ERFE SLC27A3 LBX1 BRME1 ERLIN2 PRXL2B CCDC122 NNT MAN1A1 HOXC8 GRM5 HSPA6 ANKS1B PSG8 SEL1L3 ARHGEF6 CHAC1 ARID3B JAM3 SLC4A7 NABP1 COX7C ORC3 DOCK4 HSPA8 CD320 TNFRSF10C RASGEF1A IL22RA1 YES1 REM2 DEPP1 SLC10A3 NEBL CBX4 FAM111B RALGAPA2 KCP CCR10 HRAS BACE1 BBIP1 TMEM138 NECAB2 ANK2 TSPAN6 MST1R GAB2 C5AR1 SLC44A1 ODC1 PRRX1 PSRC1 TP63 SRSF3 C7 CLMN DHRS7 PPP3CA SEMA3G PLK1 HSPA1A POGLUT2 TXNIP SMAD9 ARL6IP1 FOS REPS2 UHRF1 GPR179 TEX38 ZNF568 DCAF6 FOXO6 PCSK4 MSI1 CPEB4 GABARAPL1 CDC42BPG U2AF1 PNPLA8 RAB20 MMP15 SGPL1 MCF2L2 LGSN SYCE3 ANGPTL4 UNC5B TWF1 NECTIN1 SLC16A4 KLRG1 ANGPTL6 TRIM29 MYLK2 KIF20A CD24 DENND1B USP54 FAM162A SDF4 GLDN ISM2 LOX SSTR2 LFNG MOB1B FAM107B RBKS ENO4 ECM1 EFEMP1 EMP2 PLBD1 LMAN2L SAT1 STX1B CDC42EP5 DDX5 IL18 HTR6 PALM2AKAP2 LAMP3 A2M SYNE3 GPR160 FA2H TMEM52 ANLN ZNF214 BRMS1 PLAU FOXC1 SLC7A8 KDM7A ELAVL3 CCNE2 TMEM156 COL5A3 DNAJC16 MID1 SORCS2 ALOX5AP PCDHGC5 NFATC3 DRC3 NFE2 SLC5A6 GLP1R CFB RASL11B GNA15 C6orf141 PRR22 RIBC2 LMBR1L LRRC58 C12orf75 HKDC1 TUBE1 EBLN2 SERTAD2 SLC36A1 RNF125 ESYT1 LRP2BP ZCCHC10 ABCG1 ZNF285 CDNF GLYR1 BABAM2 OPTN ESPL1 PLA2G4C CALM1 PLCXD3 GAB1 VWF TELO2 INO80C AGTPBP1 HOXC5 NCAPG PSMD11 VMO1 JAG2 COPS7B NME5 ARHGAP15 H1-5 BBOF1 TCAF2 NPBWR1 KAZALD1 CAPN12 UTS2 TMED1 EEF1AKMT4 MGAM2 BAG2 CRB1 ZNF827 TMED9 GNG2 PIF1 RPL7L1 ZC3H6 CRIP2 COX17 CXCL3 SLC37A4 DHRS1 PCDHGB2 FAXDC2 CCNG2 COL3A1 UBE2S KIF15 NAT1 RFX3 EFNA2 BIRC5 RIN2 SHLD2 C3orf52 APLP1 PTPRH GRK5 DNAI4 TTC1 SLC43A1 FIZ1 TMEM135 ACTL8 GTSE1 PBRM1 RASGEF1C NRL NUDT16L1 TP53INP1 STON1 FAM110A QRICH2 KIF1A GBE1 KRR1 PHC1 VMAC SHH FUS ACTA2 ZNF703 CES4A ZFP36 DHRS2 TMEM14A CIMAP3 ARSB ALG14 LPCAT1 BAG3 HSPA1B ZMAT3 EFCAB6 SWT1 SDC4 DLL1 CRB3 STC1 LY96 LAG3 TBXA2R CPZ TSLIG3A SAMD11 ATAD2 VPS13C DHRSX OTUD4 FCHO1 SCARA3 CBLB TPK1 POMT1 MAN2B2 CA9 ETV1 DNLZ PPFIA4 SHOC1 SOX18 RRP15 GPT2 NFASC RTN4 SLC29A1 SLC7A6 LRRC45 FCGBP XIRP2 MYO15B APMAP PODNL1 ATE1 BSN SPINK5 PCDHGA5 PAQR5 VSIR PIERCE2 KLF14 SMIM10L2B RGCC CSMD3 H3C3 UTP23 ZNF221 RPUSD1 INPP4B NCR3LG1 ADAMTS10 ARL5B SPAG5 MOB1A EMILIN2 TAP2 CALR TMEM51 SPC25 PKD1L2 LRRC70 SLC7A7 HPS6 HR ST3GAL1 RSPH3 GALC INHBE MT1X PDE2A TRIM54 HPDL CP CHST14 UNKL PAFAH1B2 CXCL2 MYL6B HMOX1 FERMT3 LTV1 TNFRSF9 SMARCA5 HBEGF JAZF1 TRAPPC6A CLSPN MROH6 UPK3B UNC13B C2orf92 NHLRC3 SDC1 CDC42SE1 HGH1 FAM124A ACADM NAPRT VWA5A DNAH14 FAM184A CDC20 CARD14 SFN KIFBP TCP11L2 ANKRD61 FUT8 CALML6 GALNT16 VSTM2L LMNB1 VASN TONSL PROS1 ARFGEF3 MRM2 IFT140 FOXD4L1 S100A5 DRICH1 TINCR STAP2 H4C2 SAMSN1 CDCA8 ZNF396 ULBP1 AMN1 ID1 COA3 GATM CINP ACOT11 GDF15 HMGB3 CCNF GPD2 NEK5 CALCR ACSS2 MDGA1 CCDC43 H3C2 FGF18 TMEM121 WBP4 S100A2 RILPL2 MROH9 PALM3 MXRA8 MLEC FIBCD1 ODAD1 CYREN RAB5IF MAP1B HRK SH3TC1 CLDND2 NOTCH2NLA DOHH OSTC ASPHD2 PNRC1 PIK3C2A RABL3 BBC3 CYP1B1 MARCHF4 KCNK3 CENPI RASEF ATF3 COL10A1 ATP2B1 TOR2A TCF7 TMEM64 PACSIN1 MAST4 TOE1 ZNF573 RIOX1 GBP2 RPL12 SNN ADORA1 SUN2 CDC42EP4 ARMC5 RWDD2A PTPRN RTN4RL1 DNTTIP2 FUT1 DUSP8 DDX28 USP1 SPRED3 FBXL13 CNN1 ENDOD1 KAT14 PIMREG PM20D2 ZSWIM4 CLDN4 PLB1 GDPD5 PRKG2 BST1 RRAGD ZMYND12 CCDC89 TNC MEPCE IDE PPEF1 CFAP70 LDB3 VCF1 LGR6 RWDD1 SMARCE1 PARP15 GALNT15 CDC14C KLHDC7B FIG4 AKNA MAP3K7CL PLOD3 MT1M PCDHA4 RRN3 TRIM2 PRND AKAP3 UBTF DRP2 ELOVL7 RMDN3 NANOS1 GABPB2 MYLK3 PLEKHH2 CAPN8 C8G KLHDC10 AKAP12 ARLN CSRNP1 ZBED4 RNF128 LDHD CREBRF AK3 RIMBP3 PRR15 MAN1C1 CABLES1 KIAA0319 SYT7 GPR162 PECAM1 TES DYNC2LI1 ZSWIM8 CCNJL SERPINB2 ARG2 AKAP13 WIPI1 EFEMP2 RAC2 RARG H2AP CIMAP1B CKAP2L IBTK TNFSF15 RAB30 ATMIN NAGPA RAVER2 SAXO2 AURKA MAPT VGLL4 PNCK CEP78 RAB7B PREB CDK18 PAM MMP17 PKP3 SLFN5 TACC3 NCOA5 RIMBP3B WNT4 GLCE PCDH7 SAYSD1 EPDR1 BPI ENHO DUOX2 MPDU1 MXD3 GINS2 RNF138 HIVEP1 ACAD11 DND1 RPP30 CLCN6 FAM174B NOL4L CBR3 NPFF POLA2 ROR1 NT5DC2 VAT1 CCND3 GRAMD4 SMAD6 TTC6 TMC6 ZNF836 H2BC5 SLC4A5 LDAH ABHD17B ALDH1L2 CILP2 PRTG NCF2 EIF4G2 CPS1 C1GALT1 ZBTB10 SOX8 ARL2BP PKNOX1 CDH10 SNX3 KIF17 KCNAB2 EPM2A NRM BCL6 ANKRD34A KLHDC1 S100P BBX NR4A1 NFIL3 TM4SF19 GAL3ST2 MFNG CFAP73 ADTRP TNS1 CDKN2D AIFM2 TEDC1 IL13RA2 PSG4 LAMA3 SYT17 HGFAC CAPN5 GCM1 SNX10 GASK1B C19orf18 ITGAM ABCA6 TPX2 CITED2 LYNX1 LDB2 HHAT ZNF488 ZNF277 ULBP3 PIK3CG HID1 WDR31 PACRG POLR3H TIMM21 LIPH PLEKHA3 TOR3A C12orf56 NKX1-2 CLTRN TMEM121B PEX1 CFAP58 CFAP96 A4GALT APOLD1 SRSF7 CAPS2 ENKUR IL1RAPL1 SUV39H1 CD22 ACTBL2 ANK3 KBTBD4 IRAK2 PIK3IP1 CDCA7L BRCA1 CKMT1B DAP EFNB1 USP13 C6 TRPV2 BTBD19 TBC1D3E SLC35D2 H2AC16 GPR87 BEST1 SAR1A RAD9B GDPD1 OAF ITGAX CPT1A RBM18 SLC22A5 SRRT COG5 GLIPR1 NEUROD2 INSIG1 HYAL1 PKMYT1 PXYLP1 P3H3 C1QL1 AIRIM SSBP3 SEMA3C ZCWPW2 SAMD4A XYLT2 HMSD GRWD1 PTCH1 CXCL8 GOLGA4 ROM1 PANK3 CKAP5 FAM167A TNFSF18 PLS1 CENPA DCBLD1 ID3 IRX3 UNC13A LIMK2 PGF H2AL3 SFPQ CD177 ZNF558 KIAA0513 BDH2 TEF FNTB C11orf96 PPARA LIPC RRS1 ARMC7 PAXIP1 LONRF1 SRRD PKD2 NXPE3 FBXL17 LLPH CASP4 ASS1 IL21R CDIPT TUBAL3 NPR2 TAF7L GADD45A DMGDH PIANP KBTBD8 ZNF581 GCA NTN5 LAD1 ZNF624 SEMA3D NDRG4 RFC1 PLEKHH1 MREG HK2 PRR19 XNDC1N YAP1 SNAI3 PGPEP1 TMEM127 PAQR4 FKRP CCDC71L MARCHF9 GLI1 NFKB2 TRIB3 P3H4 PDCD5 BMAL2 MAP3K15 CCDC102B ALPK2 ZFP36L1 NLN TMEM45A DIRAS3 WFDC10B MGP REP15 ABHD4 ARHGEF39 MASP2 SIM1 RAB11FIP4 C17orf113 ITGB4 DNAH3 IL32 CRLF1 ERN1 ABT1 NOG DGKA SLC2A3 DDIT3 HSD17B14 NDRG1 NIBAN1 GOLGA8M FLRT1 SLC1A4 JAK3 PLAAT2 TTC39A FAM20C MILR1 CTRL HMGCS1 RAET1G TIAM2 ICA1 RCBTB2 RTN4R HNRNPM HSPA1L GPRC5C SAPCD2 NRARP ZNF429 CALCRL HES7 FEN1 DUS4L-BCAP29 IFITM10 CCRL2 EPAS1 KDM6B NPTXR KLK14 ASGR1 KLF9 PJVK GNG11 MCM10 CRYAB TAF9B PAGR1 DDX39A PPP2R5D GXYLT1 ZWINT BBS12 SYT5 UQCC3 ALYREF ZNF66 VPS26B CECR2 UCP2 PPM1J BIRC3 TMEM9B COMMD2 ATP2A3 CXCL11 LANCL2 CXCL5 LRFN4 RCAN1 PPP2R5B THAP9 CHST1 FZD1 FILIP1L POLE3 FBLN5 CFAP300 HIRA MPHOSPH6 NUPR1 THAP5 PPP1R3B SUSD2 CXCL6 TPD52L1 COLGALT1 RASGRP3 LGALS9 ABCA5 FYN FEZ1 AMPD3 PGAP1 FGD6 AKNAD1 B4GALT7 POPDC3 WASF3 ABCA10 PSD ATP6V0B GALR2 RGS9BP CPNE5 EXOC5 ATAD3B GRK4 KRT81 DNAI7 H3C6 METTL27 ADM TBC1D32 SLC35G1 LRRC17 ABCE1 LBHD1 CFAP95 KMT5A ARID5B TSPAN1 MMP1 GAS2L1 DORIP1 GABRR2 MAT1A RIPK1 MYT1 ALOX12B FHL1 PRTN3 CCDC144A WIPF3 EFR3B RIBC1 PDCD1LG2 ZDHHC6 MED11 KIF26A FMO4 ST3GAL4 ABCA8 HOXA13 TMEM40 POFUT2 BACH1 P2RY4 CEND1 EEIG2 CLIP4 LAT DUS3L PAQR8 H2AC11 MDK TRANK1 CHCHD7 FAM156A MCTP1 SRSF2 GNB3 ALG1 IKBIP FTSJ3 HNRNPUL2 DMKN SALL4 E2F5 NTN1 SYNM NEURL3 MXI1 LRRC4B ERCC6L DESI2 CLDN1 CREB5 H4C3 NBEA TFRC DNAJC12 ID2 ALPK1 TWNK SH3PXD2A ATOSA CARD9 FBXO15 CYP51A1 GRAMD2B YPEL5 IDNK KCTD9 FAM13A TMEM170B HOXA2 CFAP184 ZNF292 TMEM144 GDF5 PCNA NATD1 PRSS23 CLDN16 FAABTP B9D2 PFKFB4 NOVA2 ADRA2C CTBS TTLL6 ELF5 CCL4 LOC105371932 FRMD4B IFI27 EIF4E DRAXIN KSR2 ZNF233 TMTC3 ICOSLG SPMIP1 DNAJC19 PLCXD1 IFNLR1 SELENBP1 BHLHE40 TUBA1A TMEM154 IFIT1B STPG1 SLC39A11 C8orf33 RGPD6 GALNT10 TMEM67 TVP23B H2AX RIMOC1 DYNC2H1 BCL7B ANKRD37 MUC12 RHOV MVD MT-ND6 HMGCL PHGDH SERPINH1 CD274 ZNF697 PLCL1 GCH1 RTN4RL2 ANG FOXD2 SYT3 PDE4B KLHL28 CD74 SLCO2A1 GAD1 DUSP6 RNF103-CHMP3 NBEAL1 GPATCH4 EBI3 GOLGA8N GPR176 MESD CASTOR1 LUC7L2 TBCB SLC27A1 ROPN1L CHN1 NEU4 FBN1 DNAJC28 S100A1 CENPB DUSP5

Column: 41467_2025_62295_MOESM9_ESM.xlsx-Fig3c-Unnamed_0
Genes (324): CDH1 CPS1 FOXD4 ANO2 JDP2 CES3 OSBPL7 CPAMD8 ERFE TTYH2 LCP1 EPHB3 MAPT KRT7 BRCA1 EPOR ADGRG1 SDK2 JAK3 PPME1 LOC102723996 ODAD1 ICAM5 CHRM4 TNFAIP2 GRB7 DNAH10 B4GALNT4 ARK2C CALHM4 ACOT11 KRT15 KRT34 TMEM221 LRRC58 TNNT2 PSG9 TJP3 HLA-DRB1 RASSF4 OSR1 SEMA6B MAMSTR FCHO1 SPEG PPM1J PLTP LRRC3 RNF223 PTGER1 SEMA4B EGLN3 IGFN1 CHD5 TRIM9 TGFB2 COL4A2 P3H3 MEGF6 NPR3 TRPM8 EFNA3 HTRA1 DDIT4 DTX4 LOC107985303 JAG2 PTGIR TMEM74B KCND3 LANCL3 ACAP1 PCOLCE FILIP1 TUBAL3 AGAP2 KCTD4 STC1 C4BPB ONECUT2 IL17RE SCNN1A CAMKK1 SOX9 ARSJ NEK9 H2BC11 SPNS2 TMIE CCDC24 VWA7 PCK2 SLCO4A1 CD72 ENHO OLFM2 WDR90 RASD2 BCL6B BSPRY ITGA2B ADAMTS13 CSRP1 LAMC3 PADI3 RIMKLA NPTX1 CHAC1 DHDH NFATC4 PCDHB6 SEMA3B PLXNB3 NYAP1 ATF3 ASPHD1 RGS7 HHIPL2 ISM2 H2BC4 FOXH1 RASSF2 ELOVL3 DMBX1 FA2H RNASE4 TRABD2A RANBP3L GCNT4 DAPK2 NTSR1 KANK3 LFNG TMEM102 KIF5C GPR146 SYCP2L CDKN1C TMEM92 SYNGR3 KPNA7 HES1 ARHGEF4 TOGARAM2 NIM1K TUBB4A C1R RAG1 CALHM3 CACNB4 NRN1 NDNF RASAL1 MT1F RAP1GAP EFEMP2 GATA5 HOXA2 CFAP96 SHISA9 PTPRD ELFN2 ALOX12B SLC24A5 PLEKHG4B GIPR SDK1 P4HA3 CRABP2 PRICKLE1 TYRP1 MUC1 DOK3 NEDD9 CARF HMGA2 CDH3 TRPV2 KCNN1 IQANK1 GPER1 ENO2 COL6A1 SLPI PCDH1 WNT9A ST3GAL5 TNIK CSF2RA ICAM1 PMEPA1 SMIM1 PRAME SPRY1 DUSP8 HILPDA FEZ1 KCTD11 ID1 PCDHA4 EEF1A2 TC2N ASGR1 SHANK1 OTUB2 TGFBI ZNF467 CBLN3 VPS37D SRPX SMIM11 DEPP1 TRIB2 RAB3A JAM2 P4HA2 LRFN1 MMP11 ASNS UPK1A TNNT1 NOTUM DKK2 ITPKB TBX6 FRAS1 GUCY2D H2BC26 B4GALNT1 SLC2A3 FAM131C MYH2 CD24 TRIM46 ZNF860 SEMA4G CXCR4 PLEKHG7 PNPLA7 GFOD1 KLHDC8B H4C15 ANKRD1 C2CD4C NXPH4 NOS3 TMEM158 CDC42BPG C1QL4 KREMEN2 PPP1R14C PPP1R3C TERT ILDR2 CLIC3 STEAP1 C14orf132 PPP4R4 NHS C1QTNF2 NAV2 COXFA4L2 DPP4 NGEF ACKR3 ITGB4 FLT1 ELF3 PTPRH B4GALNT3 PTK6 HLA-DMA SESN2 ANGPTL6 HOOK2 TPK1 CACNB3 STYK1 MTMR7 MAP2K6 GRIN3B RIMS3 POU2F2 NOTCH3 EPPK1 KNDC1 KCNN4 CHRDL1 OR2B6 PDZD7 ARHGAP9 PADI2 TSPAN1 DAND5 LOX RCOR2 HOXC5 KIRREL2 GJB5 ANKRD37 KCNMB4 TAFA3 IGF2 TMC6 DOCK8 BIK CCDC88B OASL CORO2A LDHD CLIC5 ABLIM3 GPR3 OFD1 PXYLP1 CPNE5 CRIP2 EDA PRTN3 PDGFB NDRG4 LOC102724560 COL5A1 ITGA10

Column: 41467_2025_62295_MOESM9_ESM.xlsx-Fig3d-SYMBOL; 41467_2025_62295_MOESM9_ESM.xlsx-Fig3d-TITLE
Genes (147): FANCG TTF2 EME1 RAD51AP1 FAM111A SLF2 RFC1 BTG2 MCM2 RFC4 EGFR SMC1A MCM7 ESCO2 MMS22L ING3 PCLAF MCM8 FANCB MARF1 MSH2 MCMDC2 PIF1 CINP TP73 MCM4 RFWD3 BRCA2 UBE2T FANCA PAXIP1 FANCD2 XRCC3 FANCM CDCA5 RMI2 ATXN7 RAD18 BRIP1 POLA1 RNF169 RAD54B CDK2 RNASEH2A RTEL1 TAF10 PARPBP CENPS MCM6 POLE2 KAT2B POLD1 RFC3 CENPX XRCC2 TRAIP SFPQ RRM1 EXO1 SMC3 SMARCA5 DNA2 SAMHD1 LIG1 NSMCE1 CLSPN ATM DEK FIGNL1 FBXO6 KIF22 USP45 PBRM1 POLD3 FOXM1 KLHL15 RMI1 RAD54L SMG1 TICRR USP1 DCLRE1B DDB2 CDC45 BCL7B FANCI MCM5 MRE11 SMCHD1 MSH6 BABAM2 FEN1 NOP53 NEIL3 CHAF1B POLL TOP3A POLQ WDHD1 UNG CGAS AUNIP DDX11 JMY NBN DHX9 GINS2 SHLD2 DYRK1B RAD51 CDC7 RFC5 HMGA2 TONSL PCNA BLM RECQL4 SLF1 MBD4 RIF1 CHAF1A DMC1 BRCA1 GINS4 RFC2 PAGR1 CDK1 POLH ZSWIM7 RNF138 MCM3 TRIP13 FANCE BARD1 RBBP8 RECQL DTL GEN1 TOPBP1 SPRTN UHRF1 OOEP DPF1 MSH3 UBE2N TIMELESS POLE

Column: 41467_2025_62295_MOESM9_ESM.xlsx-Fig3e-SYMBOL; 41467_2025_62295_MOESM9_ESM.xlsx-Fig3e-TITLE
Genes (80): DEK PBRM1 EME1 BRCA1 RMI2 RMI1 MCM3 RECQL DNA2 MCM8 RAD54L RAD51 FOXM1 FANCD2 SAMHD1 ESCO2 CDC45 SLF1 MCM4 HMGA2 RIF1 BCL7B GINS4 SMCHD1 BABAM2 ATM RFWD3 RAD51AP1 RNF169 RAD54B BRCA2 KLHL15 DMC1 RTEL1 MCM7 TOP3A BRIP1 TRIP13 BLM UBE2N POLA1 RECQL4 MRE11 RNF138 AUNIP GEN1 OOEP TONSL SHLD2 FANCB POLQ XRCC3 ING3 FEN1 GINS2 FIGNL1 DDX11 SFPQ NSMCE1 DPF1 CDC7 MMS22L CGAS MCMDC2 PARPBP FANCM NBN TIMELESS MCM5 SLF2 MSH2 XRCC2 POLL DCLRE1B RBBP8 MCM6 MCM2 MARF1 ZSWIM7 CDCA5

Column: 41467_2025_62295_MOESM9_ESM.xlsx-Fig3f-Term_Ranked
Genes (44): MUTYH POLD2 PARP3 PNKP OGG1 PARP1 SMUG1 NEIL1 FEN1 LIG3 POLE2 LIG1 APTX RFC3 NTHL1 RFC1 ADPRS UNG POLD3 TDP1 PARP4 RFC5 PCNA NEIL3 POLE3 RFC4 POLE4 POLD4 PARG TDG NEIL2 HMGB1 PARP2 MPG RFC2 APEX1 POLL XRCC1 POLE MBD4 POLB POLG POLD1 POLG2

Column: 41467_2025_62295_MOESM9_ESM.xlsx-Fig3g-Term_Ranked
Genes (36): MCM3 PRIM2 POLE2 SSBP1 POLD1 RNASEH2C MCM6 MCM2 POLA1 POLD2 MCM5 RPA3 RFC3 RNASEH1 MCM7 PCNA POLE3 RFC2 POLD4 RPA2 RPA4 RFC4 RNASEH2B POLE POLA2 PRIM1 POLD3 POLE4 MCM4 RNASEH2A RFC5 RFC1 FEN1 LIG1 DNA2 RPA1

Column: 41467_2025_62295_MOESM9_ESM.xlsx-Fig5b-Unnamed_3
Genes (1754): NUCLEOLIN SEMA3G CBR3 NME2 LAMC2 MMP1 RRBP1 CEND1 RCC1 DPYD P3H4 FBXL17 PDSS1 NOTCH2NLA TMED9 RASL11B LTV1 ATXN7 C1S LRRC45 KBTBD4 RAET1G PHOSPHO1 CDC42EP4 ZNF326 P3H3 RIOK3 ADCY3 ZNF254 MOB1B TMEM121B CENPS SIGLEC15 PHTF2 GAL3ST2 SHH SAMHD1 ARL2BP LRRC58 CHST14 GPR137C POP1 FAR1 CINP CCDC134 RTEL1 KIAA0513 SUV39H1 SYPL1 CLMP E2F7 XRCC2 TELO2 RRN3 NES PRR19 ASPM ATAD5 CEP192 KCNG3 ANKRD63 UNC13D DNAJC19 SCFD1 KAZALD1 RAPGEF6 WFIKKN1 SUN2 SLC35A5 HGFAC NHS KIF3A FNTB TEF FAM133B RFC2 HNRNPA2B1 ENO2 UBXN2A CRIM1 POLE3 UBAP1L OFD1 SERBP1 CRIP2 GRK5 A4GALT RAB11FIP2 SLC29A1 MIS18A WDFY1 GRIN2A TAF9B CEP295 SLC44A1 UNKL TRIP13 QSER1 TNFRSF1B CIP2A RFWD3 B3GNT6 STOX1 SBSN SOCS4 ANP32E RHOH COX7C ACP5 COMMD2 PPP4R1 SLC16A2 B4GALT1 GLCE TLCD3B TPO RBM26 TSR1 TPK1 SEMA4B MESD COX17 DNA2 PCOLCE2 FAXDC2 ZDHHC6 LOC102723996 PMAIP1 IDE CRYBG3 MCM10 RYR3 KCNAB3 CSPG4 FKRP RNF103-CHMP3 DDX5 CDC25A XYLB CCN2 DCTPP1 FERMT1 LYNX1 PLOD1 SH3TC2 GPER1 NHLRC2 RSF1 ODC1 FLRT2 RIN1 U2AF1 MYLK DDI2 CACNB4 HS3ST1 MSN PIANP CLEC2B MT1M STRN CDK3 KNTC1 SNX3 MAP1A PLEKHN1 LIN52 STAC CEP250 ATMIN VKORC1L1 HNRNPUL2 PAGR1 C4orf46 KIF18A GAS2L1 MAMLD1 C8G SPC24 ZNF318 THY1 NUP54 LMF2 DGKE TINCR BRMS1 PRMT2IP TMEM181 LANCL2 NPFF NEK2 LPCAT1 EGFR ARHGEF39 PSMG1 CHURC1 MAP3K14 CIT DUS3L NECTIN3 KNL1 CDCA4 GOLGA8A CASP3 ZNF43 ZNF823 SCLT1 SUPV3L1 DCBLD2 GINS1 CMTM1 PDZD8 SFPQ SRD5A1 ZNF469 SYT8 IGFBP4 TPX2 KIAA0319 MRM2 BUB1 RIN2 HYAL3 CBX4 DNLZ PKD2 ING3 PPP1CC NCLN H2AC11 EPHA2 LRP4 LAMA3 AP1S2 NEDD4 TONSL SMC3 ANKRD55 GNB4 TEDC1 PASK LSM5 CENPC ABCE1 CDH24 LUC7L3 SLC19A1 CCDC112 THUMPD1 DSCC1 APLN ZNF707 FANCB TARDBP DKK1 DPP8 RBBP8 TCHP AURKB PAFAH1B1 CD9 SRRT CLEC18B HAUS6 CRPPA GRWD1 PTGES3 SMCHD1 OLA1 COMTD1 EWSR1 NLRC5 E2F8 QRICH2 MMP17 LY6E SPCS3 ABHD17B TMSB15B SNAI3 DENND11 EMP1 WDR43 ROCK1 HHEX RFC1 SFRP1 TCF7 CEP57L1 CSF1 RARG U2SURP RABL3 KLHL4 HJURP SEPTIN10 RFC5 CD59 EBLN2 SAXO4 SEMA3A SFMBT2 MBD4 VPS35 CDK6 ANKRD36C CEP72 GAL SDF4 ZFTA NFASC CCDC18 ANKRD13C LRRC49 CHSY3 KCNH3 SYT7 SLC5A6 TNFRSF11B ASIC2 ANLN SCAF11 SLC16A7 NUP107 FOXD4L1 ARHGAP33 AIF1L LMAN2L TCF19 BBIP1 AHCTF1 DNAJA1 CEP128 CHRNA3 COL5A3 SOX21 TMEM138 RECQL4 GDPD5 C17orf67 OIP5 ATP6V0B PGM2 PSMC3IP LIFR TM9SF1 ABCB9 RIBC2 KDR CLCF1 EEA1 SLFN13 POU2F2 PGF BAG3 C1QL1 TYRO3 AFF4 TTPAL GCSH TTC14 IKBIP LAMC3 PTMA POLD3 FEN1 MCM6 ULBP3 ALYREF CEP55 PPP1R15B EDEM1 SAMD11 KLK14 TOMM40 FAM111A MT2A PRC1 MEPCE NAA15 ST3GAL4 MASP2 ABCA1 S1PR3 DCLRE1B COQ3 MCM3 ZGRF1 NEIL3 SCARA3 CXCR4 MYMX CKAP2L TBXAS1 MYO1D RPS6KA4 GRIN2C CENPA EPHA3 SMC4 LMNB2 HACD2 NCAPG VPS54 PAK2 CFAP73 MANEA MTBP PLK1 CRYBG1 LIMS2 RECQL NEUROD2 NIPAL1 GLYR1 SASS6 ACOX2 BIRC5 CDCA5 VCF1 CALR LUC7L2 NAPRT SMC2 POLR3H KIF26A MYLK4 RBL1 ZNF451 SLAIN2 GIPC3 ARSB EFCAB8 SYCE2 ITGAV OAS3 CEP78 FAM124A B4GALNT1 DOK3 F3 TAMALIN ATE1 AMHR2 SAYSD1 FAM81A CDIPT DLL4 ITPKA NMT2 PXYLP1 ANKRD18A TXNDC5 DPY19L3 SHOC2 UNC13B ATP8B3 BMP1 INSYN2B RTN4R ACSL4 ORC3 RNASEH2A PWP2 ERLIN1 FGFRL1 CHTF18 UBR3 FAM222A LRR1 GALNT4 CHML ADAM10 SSBP3 HIRA PACSIN1 SRSF6 FLVCR1 SLC35G1 GPR19 YAP1 FARP2 MFSD2A TMEM51 CRB3 DCBLD1 TRPM2 CD14 KCNF1 BARD1 OPRD1 ARHGAP29 HPDL FBXO48 ZDHHC11 PAQR4 ARMC7 SLC4A8 H2AC16 PPP2R5D MCOLN2 ZNF681 DDIAS ABHD11 ATP1A3 POFUT2 NETO2 FIRRM NOC3L PGGT1B CD44 NPR2 CDCA2 SRSF1 ZNF319 TUBGCP4 UPK3B CHN1 PSMA3 DND1 TRIM14 PIGA PRIM2 CCDC89 TMED1 TMTC3 KAZN HNRNPAB NOTUM NFXL1 MELTF H2AC12 KIAA0232 GEMIN4 MAP3K2 GCLM POLE2 DBF4 NXPE3 KREMEN2 KIDINS220 NRL TMEM9B SLC25A33 INAFM2 DEK PODNL1 OSTC MCM5 DDX21 HRAS UQCC3 ADAMTS3 SGCB CENPP ARL14 DHRSX TWF1 SRSF3 HAPLN3 ASF1B KLHDC10 GLA PM20D2 CCDC14 TAS1R3 KIAA0040 NECTIN1 DAP CST1 DYNLL1 FOXD2 NUP35 S1PR5 NIP7 KIF20B BRCA2 CFAP161 PLAUR SORL1 HAPSTR1 COL5A1 PIEZO1 LRRC8B B4GALT7 GMFB KIF15 APMAP PCNA SMIM13 SON SUSD2 HTR1D OXTR DRP2 NEK7 FDX1 SLC71A2 MYEOV DHX33 SH3KBP1 KTN1 HOMER1 LPAR3 SRRD PRP4K SPDL1 DCUN1D1 NUP153 CD82 CYB561D2 ARSJ KCTD12 UAP1L1 COL7A1 POGLUT2 FOXM1 HSPA8 HAUS7 ATM RMDN3 YES1 UHMK1 HSPA1A CDC42SE1 MAD2L1 HAUS3 TRAIP TOE1 GALK1 ZDHHC11B XRCC3 CENPB TMEM123 CDCA7 TMPO VPS26B DCK POLA1 CDK2 FTSJ3 SAMD8 LGR4 CA12 FOXN2 ATP11C PTX3 CSE1L CRELD2 PRR22 NECAB2 PCNT SGTB SACK1D UBE2D2 MMP15 C12orf75 EIF4G2 RAB5IF NAAA LYRM7 CDK15 HOOK3 B9D2 FOXO6 FUS FRMPD1 CFAP184 GXYLT1 ABCD3 RUMY4 FBXO43 CDCA8 FLII TAF7L RGS9BP FUT8 ORC2 ERLIN2 AURKA FOSL1 SNRPD1 ARL6IP1 PSMA2 WNT10B ELK4 RTL1 CCND1 TOP2A SLC36A1 PELI3 HYLS1 KIFC1 PAXIP1 POLE CHD9 DDB2 LMNB1 KCTD9 POC5 RAD51 RRM1 LUZP1 EME1 MDK SPRTN ZBTB2 RWDD1 MDM2 HPSE CENPO MUC12 DTL PKNOX1 UBE2T SLF2 MT1X RBM18 ZWINT GABRR2 EMC1 CCNA2 YWHAQ FOXC1 GALR2 PPP1CB BLZF1 ID1 C8orf33 TRIM5 KPNA4 TERT DSN1 TACC3 EMP2 SRPK1 GBX2 HNRNPM IL4I1 PMEPA1 CCDC15 HIRIP3 FGFR3 GNL3 PLD6 SRPK3 NDUFAF6 NTN5 SNX4 TSPAN18 TNC MCM7 TWNK TLK1 PDIK1L HSPA1B GFOD1 MANEAL MSMO1 SMARCE1 RAD54B REP15 PLAAT2 TTLL7 PKP3 PSRC1 CENPI HOXC8 NEU4 KIRREL1 RCBTB2 BCL10 H4C3 PDIA4 BORA RABEP2 CASP8AP2 NECAP2 IRX5 ZNF678 KCTD6 GRK4 CXCL5 HSPA1L TFAP4 SLC25A40 SLC38A5 ELFN2 DBNDD2 CRLF2 PIGW CCL2 NT5DC2 NDC80 PLCB3 EPHB6 PAQR3 KRR1 TRA2A PTBP1 BRIP1 ENDOD1 SLC10A3 HSPH1 LIG1 GBP3 DUSP6 COLGALT1 LRRC3 BRME1 FEZ2 ONECUT3 WNT9A CCNT1 NET1 EIF4E NUP188 DIAPH3 TRPA1 SLC25A15 C21orf58 CPNE7 ZNF488 MCHR1 DDX11 GABPB2 SLC34A3 G2E3 SLC25A43 ARHGAP15 PRRG4 FAM174B HNRNPDL LONRF3 ESPL1 RAP1GDS1 NPTX1 EIF2AK3 SLF1 MAPK6 ABHD3 ALG1 FAM110A NIN CENPK PPAT CCNE2 PLK4 HPS6 ZC3H15 LRP8 PHIP TNFSF4 UBE2N FANCM SNTB2 RASA2 PXDN MIMS1 NUP88 CAPN11 EHBP1L1 ADORA2A ADCY7 NEB ID3 PLOD3 ALOXE3 HASPIN TMEM201 UBTF TVP23B LAG3 RRM2 MLKL AMD1 ITGB1BP2 TNS1 NAGPA TFRC CENPN ADD2 TTF2 S100A1 SPTBN5 CLSPN ALG14 MTFR2 CDCA7L DCAF6 KIF2C KCNAB2 PRKAR1B SIRPA GALNT6 NAT1 NUDT8 C3orf52 LRRC15 TRIP6 POLR1G C1GALT1 SELENOI ASPHD2 MFNG ZNF90 RHBDL2 MXD3 ANPEP GMNN GDA PTEN FANCG PNPT1 MYO5A AIRIM HOMER3 CENPL TK1 IVNS1ABP NCR3LG1 B3GNT7 DDN GK5 CCDC184 AIFM2 MOB1A ACTL8 C2CD4C RAVER2 TSLIG3A ZCCHC10 ELAPOR1 RASGEF1C ICOSLG CENPU CORO2B SYCP2 XYLT2 ZNF24 PLCH2 ZNF92 BAMBI KRT81 PIMREG ANGPTL4 FUT9 SEPTIN7 SDC4 CANX CCNF HOXC5 KLHL8 H2AX ESCO2 HR MAN2B2 SHISAL1 SLC39A10 BIRC3 MKI67 H3C2 PRR3 KIF24 SDC1 TRNP1 JAG2 SCAPER MIGA1 SOX18 FAM199X NOP56 C18orf54 GRAMD4 CCT8 FIGNL1 POLH GARIN6 E2F1 RPL7L1 RAB18 DDX47 AMH MYT1 RTN4 RNF182 H3C3 ARMC5 IQGAP3 TLR6 MLEC NBN APLP1 LRRC71 DNAH10 MSH3 RUMY1 UBLCP1 DNMBP ZNF367 SHANK2 CCNB1 RMI1 ID2 DUS4L-BCAP29 PPM1G F13A1 EFNA2 ROM1 PALM3 SPAG1 FGFR4 COL6A1 MROH6 CCDC150 IL4R RACGAP1 VSIR TICRR MMD SACS ITGA3 WBP4 KIFBP CADPS2 VRK1 DDX46 IRX3 HGH1 MED11 ANKRD36 DOHH BRCA1 CYB5R4 MAMDC4 RBM25 MCU TUBB2A NCOA5 DNAJC16 LNPEP CPT1A CORO1A DR1 RIF1 POGLUT3 UBE2K RDH10 GGT5 MSH6 CTCF WWTR1 GTSE1 NFATC3 USP37 IL27RA TSPAN6 WASHC4 SERPINH1 RAB7B PANX2 UNG G3BP1 ASAP1 CNIH2 CCDC43 GPR162 VASN RELT MELK KIF11 FAM107B GCM1 TMEM97 CRISPLD2 SPAST PDCD5 TEX30 DEPDC1B CARD9 RIMBP3B CTSZ COL13A1 HTR6 ZNF551 NRARP FANCI NUF2 TBCB ACAP3 WDR4 CLDND2 SOCS6 RRS1 FGF18 CEP152 MSH2 CPA4 GINS4 KBTBD8 NAP1L2 RAB15 ZCCHC9 ENHO CEP135 EEF1AKMT4 BACE1 CARD14 NRM MACIR NFYB XIRP2 UBE2D1 RC3H2 CAVIN4 SLCO4A1 KLF2 CTSC ADRA2C HMMR JAM3 OBI1 NOX1 PLCXD1 ANO9 STK4 RPP25 KLHL14 ATAD2 TMX1 TSPAN1 ANKRD18B RNF169 PRIMA1 TIPIN NUDT15 RB1 DAGLA BST1 BRI3BP UBE2C FAM20C PRRC2C INCENP TGDS LGALS9 CD69 MXRA8 FZD1 ZDHHC14 STARD4 SMAD6 ZBTB41 NUDT16L1 CGAS PRSS23 CYREN CENPM RAD51AP1 OXCT1 PSMD11 OR2AG2 SNN EXO1 SRSF8 SYNCRIP CPAP KMT5A ERFE ICE1 NEMP1 GINS3 CEP83 PHF6 SORCS2 CACHD1 LTBP2 MPHOSPH6 NUDCD1 PRIM1 TOPBP1 STAMBPL1 HAUS1 MYBL2 NCAPG2 ZNF114 VMO1 CKLF-CMTM1 MYO10 BTBD3 KSR2 H1-5 LIMK2 RHPN2 DDX39A ROCK2 SLC27A3 NR2E3 VSTM2L SLC22A5 GINS2 LY6K PCLAF ITGA2 KIF4A TP73 HECTD2 CDT1 JCAD PIBF1 ACADM ELAVL3 ACP7 KHK CDCA3 MINDY2 IGFLR1 RPUSD1 ZNF107 LFNG ZNF430 COPS7B GALNT10 MIS18BP1 ZNF703 PUM3 ISOC1 PPIF TYMS FBXO28 GREB1L ATL3 KAT14 S100A3 NAV3 CHAF1B CCSAP RHOV SLC22A4 HMGB3 MAN1C1 CFAP95 SUSD5 TIMM23 RAD54L ATP6V1C1 MPDU1 FAS ARHGAP5 FANCE SLC49A3 LAT TMEM121 DESI2 ZMAT1 H4C2 EFR3B TCOF1 VGLL4 UBE2S CEP170 LLPH CENPE ESYT1 FOXQ1 DHX9 GALNT1 LZTFL1 TSNAX L1CAM CILP2 SMARCA5 CHCHD7 LDAH BCL2 RBM34 STIL SPC25 NANOS1 POLD1 BTAF1 CACNG4 RTN4RL2 TMEM37 KIF14 CAV1 RNF145 ATP2A3 FAM13B LRRC40 PDE3B RBM17 BAZ1A SAC3D1 TAP2 FMNL3 SFXN2 COL17A1 MMP21 DHFR CENPQ FBXO5 SPAG9 PUS7 CCND3 LBX1 NFE2L3 B4GALT6 GOLGA4 ZNF165 CENPF MT-ND6 DLGAP5 GNG13 HNRNPA3 GLI2 NLN EEIG2 DNAJC9 CABLES1 GALNT16 LZTS1 MATN2 GOLIM4 FAABTP ZNF268 PNN KCNQ5 PLCE1 MCM4 SLCO3A1 ATAD3B TRMT6 MASTL TMEM87B BCL2L1 SPOCD1 SEH1L ZBED4 RMI2 POLQ DMC1 PVR TRHDE SEMA3C ARL5A ZNF878 FCHO1 HAUS8 ADAMTS1 NAA16 TMED5 ECT2 FGF5 ROR1 TMEM52 TMEM14A ZDHHC21 ICMT KRT32 WDR76 FAM156A DNM1 NASP H3-3B POLA2 SRBD1 ANKRD36B BAG2 TACO1 SPMIP1 KLF12 ZNF519 TUBA8 DNMT1 ASXL2 JADE2 CSPG5 EFNB1 CTNNAL1 TOMM5 PDHX ACOT11 MSRB3 HIVEP2 CHRNA5 THBS1 B3GLCT NIPA1 ACER2 DPF1 PTGES3L HOXA2 CDC45 APOBEC3B CDK1 FANCD2 RFC4 BTNL9 MCM8 MCIDAS PLEKHA3 HELLS NEURL1B TGFBR3 CDC7 SKA3 SLC39A11 AKAP9 ZNF724 NDC1 CKAP2 PIF1 CD46 NRP1 XPR1 LYAR FAM111B PLCXD3 HAS3 MYH15 CCP110 HACD3 RBM14 TGOLN2 RFC3 TOR3A ADORA1 CALML4 XPC GPC6 UNC5C LRRN2 CKAP5 BCLAF1 CCN3 GPR75 BPNT2 USP13 NTSR1 SLC7A6 CLOCK MTHFD1 RAD18 CREB1 SPATA13 PARPBP SERPINE1 ACAD9 ARHGEF40 SLC35B2 OAF SGO1 GNB3 KIF18B USP45 CCN1 TMT1B SHLD2 SHROOM1 SGO2 SP3 OGFRL1 PRR11 CCDC138 DYNC1I1 BLM BRIX1 RANBP1 FUBP1 ATAD3A NUP155 BAG5 RNF138 C11orf91 MATCAP2 GPD2 ZNF180 SRSF7 CCDC77 CEBPZ CENPX KNSTRN TOR2A CD320 COA3 C5AR1 SUV39H2 HAT1 SLC9A2 RAB39A RRP15 BATF3 PBRM1 ZNHIT6 ZFPM2 ERBB3 MYO1B IFITM10 ZNF587B PRPF40A HSP90AA1 FANCA RTN4RL1 SHCBP1 GPATCH11 KCNK5 SH3D19 SRSF10 TMF1 PAFAH1B2 TUBA1B POLR2C C17orf113 FARSB TRIM2 MCOLN3 GABBR2 OTULINL PSPC1 DDX28 REXO5 EPM2A CDC6 HEYL NCAPH CSRP2 FSTL4 DHRS7B LRRCC1 ZNF503 KEAP1 NID1 OTUD4 PAX5 PLXNA1 ARL8B UBR7 LRFN4 TTC1 POMT1 HROB CCDC88A ZNF695 TRDMT1 EPHB2 SAR1A PAICS GPC1 ANKRD61 GNAQ PBK CDC20 TUBA1C FOXF2 CFAP97 CD7 HSPE1 S100A2 HSPA6 UPF3A MMS22L GNA15 S100A5 ANKRD26 PKP1 FIZ1 ODAD3 FABP5 KIF22 NT5E CACNA1G INF2 FNDC3B WNT7B ERO1B CTRL RHOQ RGCC ELOVL6 FERMT3 KIAA1549L PAQR8 TAF4B OPN3 ASPH TPSG1 HAUS2 CLDN18 TIMM21 TLK2 GPATCH4 MRE11 GALC DHRS2 CSPP1 DRICH1 RBPJ RTKN2 PIK3R3 MNS1 KITLG ZNF800 NFYA SSUH2 CDKN2C DARS1 TRERF1 BUB1B CDKN2D KBTBD6 HMGA2 CHAF1A MAP3K20 MYBL1 UHRF1 TFAP2C C1QTNF2 SMC1A PREB RPAP3 CRLF1 NUP58 DEPDC1 KPNA2 STEAP3 RIOX1 NRGN NAB1 ORC1 RPP30 KLHL15 MDGA1 TBXA2R SLC12A6 NPTXR RASL11A COL10A1 SLC37A4 EPDR1 KIRREL2 PKMYT1 COL27A1 PLAU RILPL2 MTCL2 SPAG5 ZNF66 C3 ZDHHC23 CHRNA10 IGFN1 PRXL2B PARP15 WDR62 FBN1 ATP5PB ARL6IP6 LPP SLC25A30 RUMY2 SAPCD2 VIM TUBB4B KIF20A SCML2 MOSPD2 N4BP2 AP1AR TUB WDHD1 SEMA7A ABHD12B TOP3A RIMBP3 SPIB ELL2 AVPR2 KAT2B MND1 COX16 JAG1 INKA1 THAP5 SOWAHC CHORDC1 MCM2 SP6 DNTTIP2 IL11 TTK LRRC4B NTN1 SYNM NOP58 TUBB6 CD226 POLR1F ORC6 IL17RB BCL7B C5orf34 AKAP19 USP1 EXOC5 HTRA1 NCEH1 TMEM127 POLR2D ZWILCH LRRC8C SNRPE MYLK2 TIMELESS EXOSC9 ADAM11 FBLIM1 GALNT18 CHADL GEN1 PODXL SLC9A7 RAD9B SLC35B4 SOX8 GPAT3 SRSF2 PERM1 WWC2 DGUOK DGKZ UTP23 PCYOX1 B3GALT1 INHBB CABP7 ZNF726 AUNIP C12orf56 ITGB3BP CAVIN1 CSNK1A1 PLBD1 SMG1 ERCC6L ABT1 RIPK1 CALM1 NEK10 SCX CLN6 MICU3 CPZ NPIPB11
